Paper: PMC7793307
Source: Rummagene, which extracts columns of genes from supplementary tables. Genes are given as human symbols even where the study used another organism, and not in the table's order.

Column: pgen.1008857.s023.docx-0-S11_Table_Flow_cytometry_antibodies_1
Caption: (Miltenyi Biotec) prior to staining. Antibodies used in flow cytometric analyses are given in **S11 Table**  Flow cytometry antibodies.(DOCX)  Click here for additional data file
Genes (11): KLRB1 ITGA2B PTPRC CD8A CD4 IL7R FLT3 CD19 KIT CD34 CD44
